Paper: PMC4865221
Gene lists read by software from the paper's tables and supplementary files (Rummagene). Names were converted to human gene symbols, whatever the organism studied; row order is not kept.

Column: pone.0155502.s009.xls-YL_up-regulated_alone-Symbol
Caption: up-regulated and 13, down-regulated were only differentially expressed in the YL-i vs YL-u pigs (**S4 Table**)  The comparison of differentially expressed genes between the LW-i vs LW-u group and YL-i vs YL-u group.(XLS)  Click here for additional data file
Genes (108): ADAMTS15, AFF4, AGO4, AHNAK, ANKRD44, ARFGEF2, ARHGAP20, ARHGAP35, ARID5B, ATP11B, ATXN7, BICRAL, BPIFB1, BTBD8, CD109, CD84, CLCA1, CLOCK, CNMD, COL11A2, COL14A1, COMP, CPXM2, CYLD, DDR2, DOCK5, DUOX2, DYNC1H1, ECRG4, ERICH3, ERN1, EXOC6, F5, FAM111A, FAM13C, FBLN7, FBN1, FLRT2, FNIP2, FOS, FRZB, GASK1B, GLCE, GOLM2, HAPLN1, HIPK1, HIVEP2, IL6ST, ITK, JADE2, LACC1, LHFPL2, LIFR, LMBRD2, LNPEP, LOX, LRRC18, LYST, MAP3K1, MAST4, MATN3, MBNL2, MEF2A, MFAP5, MIS18BP1, MSANTD4, MUC4, MYOC, N4BP2, NHLRC2, OAS1, OLFM4, PCOLCE2, PDE3A, POSTN, PRKCQ, PYGO1, RC3H2, RGS4, RLF, RNF213, RNF38, RUNX2, SEMA3D, SERPINB6, SLC28A3, SLC4A7, SMPD3, SNX13, SORBS1, SPEF2, SPHKAP, SYNPO2, THRAP3, TMEM67, TNKS, TP53BP1, TPR, TRAM2, TRANK1, TRIM33, VCPIP1, VWA5A, ZBED6, ZBTB38, ZNF280C, ZNF81, ZSCAN29

Column: pone.0155502.s009.xls-YL_down-regulated_alone-Symbol
Genes (7): CLMB, EXOG, FXYD2, HAVCR2, MAB21L4, MTFP1, TM7SF2

Column: pone.0155502.s009.xls-LW_down-regulated_alone-Symbol
Genes (40): ACKR1, ACOD1, ANXA2R, BMAL1, CCL19, CNP, COXFA4L3, CXCL10, DCSTAMP, DHX58, DTX3L, EGLN3, IFI44, IFIH1, IFIT1, IFIT2, IFIT3, IFIT5, MMP12, MMP7, MMP9, PLAC8, PVR, RNASEL, RTP4, S100A2, S100A8, SAMHD1, SCG5, SGPP2, SLC39A14, SLC39A8, STAC2, STEAP4, TIMP1, TMEM140, TNFAIP6, USP18, YIPF4, ZBP1
